Paper: PMC10820563
Source: Rummagene, which extracts columns of genes from supplementary tables. Genes are given as human symbols even where the study used another organism, and not in the table's order.

Column: jpm-14-00093.nxml-Table_3-Target
Genes (5): INPP5D, CAV1, IRF1, CFTR, TOM1
